Paper: PMC7803428
Gene lists read by software from the paper's tables and supplementary files (Rummagene). Names were converted to human gene symbols, whatever the organism studied; row order is not kept.

Column: BMRI2021-5320941.nxml--MNC
Caption: them, COL1A1 had the highest degree according to the eight ranked methods using cytoHubba (**Table 1**)  The ranking of hub genes according to different methods using cytoHubbaSPP1COL1A1PPARGCDH2RUNX2
Genes (5): ASPM, BUB1, COL1A1, MCM2, MCM4

Column: BMRI2021-5320941.nxml--Degree
Genes (5): COL1A1, MCM2, MCM4, PPARG, SPP1

Column: BMRI2021-5320941.nxml--EPC
Genes (5): COL1A1, COL3A1, MCM4, RUNX2, SPP1

Column: BMRI2021-5320941.nxml--Bottleneck; BMRI2021-5320941.nxml--Stress
Genes (5): CDH2, COL1A1, PPARG, RUNX2, SPP1

Column: BMRI2021-5320941.nxml--Closeness; BMRI2021-5320941.nxml--Radiality; BMRI2021-5320941.nxml--Betweenness
Genes (5): COL1A1, PECAM1, PPARG, RUNX2, SPP1
